Paper: PMC12933914 (part 2 of 2)
Source: Rummagene, which extracts columns of genes from supplementary tables. Genes are given as human symbols even where the study used another organism, and not in the table's order.

Column: 13148_2026_2058_MOESM5_ESM.xls-PAAD_Gemcitabine-Table_S4_Differentially_expressied_genes_between_CR_CIMP_subtypes_PAAD_Gemcitabine
Genes (1656): LHFPL4, CRISPLD2, RADIL, VTN, TTPA, PRKCB, CLSTN2, IRF4, RIPPLY2, HMGA1, GRIA4, GJC3, PERP, PCDH18, ATP2A1, NGFR, MYT1L, PDE8B, FAM171B, ATP6V1G2, ZDHHC11, SERPINA10, ZNF471, JPH4, HS6ST3, EVPL, GRAMD2A, GJC2, BICC1, NEFL, CCL23, MUC6, UGT2B17, TMEM97, CELA2B, PCDH17, PCGF3, ZNF385B, GAD2, CD69, CSTA, KCNG3, PRG4, CCK, NR1D1, HTR7, PCSK1, MFAP4, LINGO2, TLR1, BACE1, CAPN9, GDF7, ESPNL, OASL, CKMT1A, GSDMB, GASK1A, BHLHE22, CHGB, TASL, ADAMTS1, SCUBE2, SLC5A4, CSRNP3, GRIK2, MADCAM1, NXNL2, ABCC6, PRR15, IL33, ELAVL4, MIEN1, LSAMP, ST18, GNAO1, CHST8, CDH22, ARHGEF26, BEST4, GABBR2, TEX11, PCDH10, ZFP82, KCNJ16, ZNF365, RTKN2, SIGLEC11, SCTR, CPLX2, OTOGL, OPRD1, FMO1, CHL1, PDE1C, VIP, C7, CYP7B1, LMO3, SLC28A2, CFTR, RGS18, GRIA2, PYGB, ID1, SLC10A6, BEAN1, REG1A, PAEP, ULBP1, CACNG4, TRIM58, PTGES, LEPR, SLC5A7, RUMY4, IGSF9, SERTM1, FBP2, FAM13C, IKZF1, PABPC5, NKAPL, CHST6, TCEAL5, ZNF667, SLC1A2, GFRA3, LGI3, DCST1, ATP8A2, ITM2A, AMH, PSORS1C1, GAP43, TCHH, COL14A1, SULT1C4, GRIA3, TRIM50, NUAK2, EPHA4, SCGB3A1, CSDC2, FLT3, NGEF, RFX6, MLPH, RBP2, BCHE, ERP27, SYNM, BBLN, PCYT1B, TOR4A, PCDH19, MMRN1, NRXN3, ADGRB3, CLEC2L, KCNJ6, MNDA, CLEC4D, TMEM270, SLCO4C1, LGALS9B, SLC26A4, CACNA1F, TACC3, SLC3A1, PGC, UGT2B15, AR, GLP1R, MUC1, ELOVL4, AMHR2, PCDH9, KRT4, CNTN2, MOXD1, GPR142, CSF1R, DUOX1, ADGRG3, SH2D3A, GCSAML, TNK2, UBE2C, PCSK2, ERICH5, DDX25, MUSK, SHE, ABCA13, CACNB2, KIF5C, ECHDC3, FIBIN, LAMC3, FER1L5, MAP1LC3C, EMCN, NEURL3, ERO1B, PTPRT, ZNF257, HOXA3, CLEC1A, OGDHL, ZFHX4, PTPRN, CITED1, COL21A1, CLCNKA, DOCK4, STAB2, SCN11A, TTC6, AGTR1, INHA, PLCD3, GUCY1A1, TPST2, INA, KRT5, FGFR1, GPM6B, GPC3, UNC79, HOGA1, FBLN1, DIRAS3, GALNT17, ASPNAT, PDE4B, SOX15, TLL1, HSPA4L, SAMD3, CBLN1, CD207, CLEC17A, SCN9A, CUX2, IL17REL, HMGCLL1, IL5RA, STRC, SLC2A2, SLIT3, ZSCAN4, REG3G, ST6GALNAC5, F12, REG1B, EYA4, KIRREL3, SERPINE1, ZNF208, CA4, ADCYAP1, S100P, GUCY2C, CEP72, CYP19A1, CLDN6, BPI, SLC29A4, PCDHA7, PTPRD, KCNA5, EDNRB, CDHR1, VEPH1, COCH, KLHL13, BCL2, DBP, GIMAP7, LYPD3, PDZRN4, MAGEE1, SPINK1, IGSF6, FAT4, ANKS1B, SCML4, ONECUT1, CD36, LEFTY1, GPT, MGAT4C, IQUB, PRODH, KIRREL2, BAALC, ENPP1, PPP1R1A, PCDHB4, JCAD, IL22RA2, ITGBL1, VSIG10L, ZNF154, CMKLR1, AQP8, FCGBP, CD1D, WNT5B, ARX, SLC27A6, CYSLTR1, CDH10, TTLL7, THEMIS, DCDC1, CYP24A1, VWA3B, PROX1, C19orf33, ADD2, TRAT1, ICAM5, ARHGDIG, ARC, KIF5A, MPEG1, ANKRD1, THBS4, AQP4, CDH19, SACK1E, AOX1, IFIT1, PHLDA2, SLC9A3, CNKSR2, NLRP3, MMP19, MAPK10, TNNT2, ALPK2, ENTREP2, PLXDC2, HYDIN, ROS1, MS4A4E, KIF19, ANK2, RGS22, FLRT2, PAX8, NPY, TMEM119, SPIRE2, GLYATL2, CCDC33, TMEM72, C8orf74, CALB1, ARHGAP27, DTNA, TRIP13, THEM5, CAPRIN2, LRRTM4, STXBP5L, TBX6, TMEM150C, PLCL1, GAK, EBF1, GABRB3, ART4, ASB4, ACSS3, FILIP1, ABCA8, CHRDL2, MICU3, PPP4R4, SAMSN1, CFAP47, KCNB1, PM20D1, SLC68A1, EPPK1, SPC24, TMEM63C, SYNPO2, TAC1, TUB, ITIH5, CD177, CENPW, SHISA9, P2RX1, CHGA, CLEC9A, PNLIP, HES4, TGFB2, KIF1A, ACKR2, ARHGAP20, DDO, DGKQ, TRPV6, RGS6, CD200, TRIM61, GNMT, ASPA, NOS2, RBMS3, SHF, EFEMP1, VEGFD, HEPHL1, LAMB4, PCDHA3, GDF6, VIPR2, RHOV, CLEC4E, BHLHA15, ZNF98, PDK4, KRT16, NAPSA, BIK, UBE2QL1, NTRK2, CYP39A1, SI, C8orf34, KCNC1, PCDHGB2, HFM1, TRIM54, OMD, HPN, PNLDC1, TMEM255A, HBA2, ARHGEF4, FAIM2, FOXP2, SLC7A5, KCNK7, GATM, RSPO2, SEMA3D, SALL1, PRSS35, SNORC, CELA2A, XDH, RGS7BP, USP2, CTSG, LY6E, SCG2, ZNF385D, SHISAL2B, CACNA2D2, SOD3, CTNND2, RAB3C, MAPK4, IFI44, SIGLEC15, KRT20, BDH1, CYP46A1, SFTPD, SLC7A2, NCKAP5, SRMS, FUT3, TRIM63, TMEM52B, KREMEN2, MUC20, PDIA2, ROBO2, FEZF1, RAPGEFL1, ANKRD24, NTF4, GREM1, MSI1, SLC5A9, S100A12, FA2H, NEXN, CCL2, ERICH3, GLP2R, MDGA1, SPARCL1, PKP3, LCN2, ADARB2, LYVE1, ZNF677, SLC28A1, CASR, KCNK15, CLPS, VAT1L, NUCB2, TSPEAR, TCERG1L, IVL, SPTBN5, SETBP1, TMEM217, CAND2, CD82, SEZ6L, STX1A, TTYH1, SLC30A2, WDFY4, AKAP7, OLR1, GFRA1, GZMK, CHST9, ZSCAN23, HGF, ACSM3, FOXJ1, CPA1, ELOVL2, TMEM196, SLITRK5, UGT1A10, GDPD3, CD302, TEX26, GRIN1, C1QTNF7, DEGS2, CNDP1, FAT2, CDO1, RTL5, EVC2, MAP7D2, ENPP6, LRRTM3, SLC30A8, PDZK1, TUSC3, FHDC1, CFAP73, ACOX2, ASTN1, SLITRK6, NOS1, MELTF, PDE7B, ALDH3A1, AQP12B, ZNF727, GPR183, CRISPLD1, CD28, CISH, EPO, PLPPR4, CEACAM4, NTSR1, DTHD1, LRFN4, LRRC2, NR4A3, KLK1, CCKBR, SERPINA5, APOD, SCN4B, SLPI, SYNE1, LAMA1, FYB2, KCNJ5, GALNT16, AHNAK2, ASPG, ABCC9, LBX2, CPED1, AMN, NRG4, CCR2, STK31, IGFL4, KLHDC7B, TPPP3, C8G, SSTR2, SELENOP, SLC67A1, GFAP, TDRD9, ERBB4, KLKB1, ARNT2, TMPRSS11E, SLC6A4, TMEM178B, USP44, COL6A6, DACH2, LRRN4, RSPO3, XKR4, C4A, TM4SF20, AMY2B, SPESP1, ACE2, ADAM33, VTCN1, MT1H, EGF, CCIN, GCNT4, AJAP1, RECK, GRIN2D, TMEM236, BTG2, DACH1, TNFSF10, SEMA6D, ZBP1, FGF14, NWD2, SAPCD2, PRR18, CX3CR1, PHF21B, BCAN, ZIK1, RUFY4, PTPRC, PRSS3, NAP1L2, RIMBP2, SLITRK3, VWA5B2, RHEX, UBALD2, POU2F3, SCN7A, MYH14, IRX3, IL24, CUZD1, NEXMIF, GLIPR1L2, MCIDAS, RUNDC3B, PCK1, GFRA2, KLB, RASSF2, CFAP65, GPM6A, CALCRL, EBF3, FGL2, ZDHHC15, GPRIN3, SLCO4A1, GRHL3, PSORS1C2, SPSB4, KIF26A, RIC3, LAIR2, TDRP, FLI1, ZBED3, NR1H4, TM6SF1, CHRDL1, DUOXA1, RCSD1, CADPS, THBS1, TUBB4A, ADAM8, SMAD9, MPDZ, GPR78, CERS1, VSTM2L, BOC, LCN6, DUSP26, GLRA3, MEDAG, SNAP25, CCBE1, CAPN14, CYP2C8, BSN, GIMAP5, SLC25A34, PRR7, SFRP5, ASCL1, PNLIPRP1, SIRT7, FPR1, UNC13A, TM4SF18, HUNK, GALNTL6, MTNR1A, TRIP10, ZNF454, SERAC1, HABP2, NOVA1, TRO, SERPINF1, REG3A, ADGRE3, FGFRL1, WASF3, PDZD7, BAIAP2L2, PEX5L, TRPM3, ARMC3, SERPINI2, PDE5A, TEK, CRTAM, OTOA, DLC1, ZNF536, IGSF9B, SUSD5, SYNGR3, TNFRSF19, SNCA, CADM2, MUC15, SCD5, TMEM100, LGI1, VAV3, ECM1, KIT, PPP1R1B, PREX2, RCAN1, ADGRV1, KCNIP1, CHODL, GAPT, PEBP4, GUCY1A2, IL1R1, PANX2, AVPR1A, FCAR, TRIM29, SNTG2, XCR1, ABCA6, HSPB8, DPT, DPP6, C3, FAM222A, SLC39A5, DOCK10, CALN1, SALL2, CYP2D6, CXCR2, ELAPOR1, MS4A14, RIPOR2, PLN, MME, RPSA2, B3GALT2, GSTA2, ABCC8, SRSF12, MASP1, SBSPON, GPR34, CNIH2, DGKB, FAM3D, MEP1A, DLG2, FGF7, ANGPT4, VGLL3, CYP2W1, CRYAB, SPINK5, ANKRD53, GHR, RASGRP4, AP3B2, CCR4, S100Z, PDE1A, PIWIL2, TFAP2A, C2CD4B, CARTPT, GRIK3, PROM2, RGMA, PWWP3B, GPR171, SMPD3, IFI27, PGAP3, PRLHR, TMEM132D, DIRAS2, KLK7, WFDC2, SLC52A3, GDF10, SERPINI1, GREB1L, DEFB1, PGGHG, EGR4, GPR65, PDGFD, CCDC78, CYSRT1, FPR2, RFTN2, S100A5, PRSS21, ADAT3, DNAJC6, CSF2RB, PEAK3, ARL4D, TRNP1, C5orf58, PTGER3, F10, NR5A2, GLIS3, MS4A2, CAVIN2, CD163, PRKCG, PTX3, CD40LG, HRK, CCL24, PRKAR2B, MROH6, OTC, CPB1, DNAH9, DNAH2, NPTX2, GC, SLC16A7, PLA2G3, ADH1B, MAP2, CGNL1, FCGR3B, DAPL1, TNR, MS4A7, CHRNB2, OGN, VSIG4, ASXL3, NTRK1, F11, TAL1, SCN3B, CTRC, ANGPT1, ELL3, AQP1, ADCYAP1R1, SLC24A4, PIK3AP1, ADAMTS16, HEYL, SPP1, FRZB, HS3ST5, ADGRD1, HAS3, BMP4, CELA3A, SYT7, MS4A8, PENK, NTN5, SDCBP2, STMND1, PPP2R2C, H2BC26, SRGN, RASD1, MTMR11, FGA, GCK, CDX1, KLHL32, MYOT, ZNF117, SERINC2, PLP1, SCG5, CCL26, CELF2, SNCG, TK1, P2RX7, EFNA2, FZD9, MT1F, GJB3, LGALS9C, EML5, LEMD1, BTBD16, SLC22A31, TJP3, ENTPD8, ITIH4, ALDH3B2, LRRK2, ADCY1, CYYR1, SLC38A4, PNMA8A, SLC16A10, SLC6A15, CCNA1, UNC80, PLEK, PLCXD3, IRX2, ABCA9, SLC4A10, DKK2, CLTRN, TRIM9, TEKT2, CELF3, PCDHB14, ACSL6, SLC9A2, DPYSL5, ELMO1, TRHDE, FAM133A, P2RY13, PRRG3, EFNA5, GAS1, AHSG, TRMT9B, RFX8, SYT3, PLCH2, NEURL1, PRSS1, IRF7, ERBB2, NEU4, SEZ6, NLGN4X, CEACAM5, ZNF750, CASS4, KCNN4, SLC7A11, UMOD, PPM1E, CLEC10A, IFITM10, DPEP1, CDT1, SYT14, FOXL1, CNN1, GRB7, DSEL, MAGEL2, MRO, SLC8A3, ONECUT3, F13A1, FXYD2, GALNT9, PLEKHD1, NICOL1, PYHIN1, CDH6, GKAP1, NQO1, USH2A, B3GNT7, SLC38A11, KCNS2, RGS2, LRRN3, ZBTB16, GIMAP8, CCL17, C6, PRSS22, IL33R, ADORA1, KCNAB1, ABI3BP, SH3GL2, CEACAM1, PTGFR, ALKAL2, PKP1, DCST2, NRCAM, CYP2S1, MALRD1, GAD1, NAT16, SLC4A4, SLC8A2, KCNT2, L1TD1, RNF180, LONRF2, PTPRQ, MTMR7, PKNOX2, SERPING1, ZIC2, AGT, C4B, HSPB7, TRPC4, TNNC2, CECR2, SYT4, FIGN, PCDHB9, STARD3, TRPC6, ZNF418, NOL4, A1CF, LRRTM1, SFTPA1, MMP16, EPCIP, SDK1, P2RY12, HR, SCNN1G, FAM178B, FBXW12, KCNE4, AMPH, SLC7A14, HBB, NPFFR1, FOXH1, GLT1D1, ABCB1, TCAP, MEOX2, EBF2, HTR1F, SLC5A5, GKN1, GUCA2A, RPL3L, RAB9B, PRIMA1, PLA2G2A, CACNA1B, CPA2, EDAR, GRIK5, ZNF829, CERS4, FBN1, UNC93B1, C16orf89, DNAJB4, GALR1, MPPED2, DMD, FXYD6, TERT, IFITM1, MFSD2B, GPRC5D, RGS4, APLP1, CDCA7, TCEAL6, KCP, CDH4, AMER3, FBLN5, ACTG2, CLGN, NT5DC4, CELF4, ESR1, UPK3A, MPP1, EMID1, SNAP91, GPR20, ADAMTSL3, TRABD2A, PDE3A, FAM184A, SERPINA4, CNGA3, SLC52A1, CELA3B, MYH10, POU6F2, P2RY1, CDH26, SLC17A7, IGSF11, NANOS1, NEUROD1, PROC, EOMES, MYRIP, TMEM121B, ITPR2, GP2, RARRES1, MAN1A1, SLC9A9, SCRG1, AMY2A, BBC3, CD300LB, PITX1, ESPN, SKIDA1, TNXB, TRAM1L1, AFF3, ENPEP, C5, TP63, BIRC5, CCR5, TRPM8, NACAD, PEG3, ENAM, FAM169A, FREM1, TMOD1, P2RY14, AKR1C2, GJA1, NAV3, ART3, DRC11, CCDC80, PPL, TCEAL2, HLF, MAB21L1, RASGRF1, ZNF853, SH3TC2, HTR3A, SFRP1, PKHD1L1, COLEC12, SARDH, PHYHIPL, CDC25B, CES1, GABRA4, ZNF676, FRRS1L, PLIN5, STK33, GSDMA, ATP2B2, SLC26A1, RNF182, RAET1G, CNTN1, TAGLN3, GNG4, ULBP2, TMPRSS4, SCGN, DAAM2, HSPB6, CYP4F3, KSR2, OAS1, NOMO3, ATP1B2, JAKMIP1, KCNK3, MYT1, TENM1, FAM107A, CD70, ELN, GREB1, GSTM5, NKPD1, SCN2B, USH1C, CCL14, TREH, OSBP2, CTRB1, APOBEC2, SPTBN4, OLFM1, FSTL5, LTF, GPRASP1, NRXN1, IL20RB, CNTN4, TMEM132C, DUOXA2, CCDC110, TMTC1, SFN, ADGRG7, NEFM, CDHR3, SLC12A3, RBPJL, C22orf42, GPR155, RNF186, AQP6, HRH2, B3GALT5, NSG2, GABRE, SV2B, ZFP57, ESRRG, SOCS2, KSR1, ISG15, SLC16A8, PIRT, PLA2G1B, PI15, SVEP1, EPHX4, INSRR, ATRNL1, MBOAT2, ATCAY, SLC43A1, WNK2, FIBCD1, GIMAP6, ANKRD34C, SLC27A2, LRRTM2, RAB39A, HOMER2, PAH, ACSM5, TRPM6, CSF3R, MTFR2, ABCD2, RGN, TRIM17, GIPC1, THSD7A, AOAH, ITGA4, EXOC3L4, SPTB, CEND1, ACTC1, FILIP1L, PTF1A, STC2, FNDC11, ATP1A2, RYR2, IPCEF1, F8, ASB9, RGS9, CTAGE15, SORBS2, CNTN5, CRABP2, SLC35F1, ROPN1B, WNT7B, ANXA13, MSLN, FGF19, RNF150, LRP4, FBXO17, PDGFRA, MAT1A, XIRP1, ST6GALNAC3, NHSL2, TFPI2, CXCL6, ST8SIA3, UGT1A6, FAM135B, SLC2A1, MYCT1, ZNF135, RASL10B, C15orf62, TMEM40, CTRB2, CLEC18B, NTRK3, NLGN1, SLC16A12, KCNJ14, SHH, NRK, DCN, PKHD1, PTK6, TRIM7, ANO7, CLDN23, A4GALT, SCML2, GPR35, SLAMF1, NPHS1, B3GALT1, SERPINA6, SPACA4, VNN2, GJB5, SLCO1B3, MMP24, BRSK2, KCNB2, JAM2, FGL1, AKAP6, NKX6-1, ARHGAP28, HEPACAM2, SLC4A11, ZNF831, FGF10, FMN2, EMILIN3, PMP2, SCG3, LAMA2, HAS2, METTL24, SH2D1A, TMEM79, KLF15, HTR2A, POPDC1, CHRNA3, CAPS, PCP4, MTUS2, KLK12, RASAL1, MMP3, NAP1L3, SACK1H, VIT, PRUNE2, KCTD8, KCNQ5, RCAN2, CAPN8, CCDC141, CXCL12, RASSF10, CD33, ZNF568, OTX1, MROH7, NECTIN4, KRT15, SFRP4, ANKK1, GPA33, NEGR1, S1PR1, KLRG1, GPX2, HPCAL4, NXF3, KRT6B, EVI2A, CLPSL1, RIIAD1, BNIPL, MCF2, FOLR2, DSCAML1, CLCN1, MPV17L, LILRA1, RHCG, TMT1A, OSBPL6, SOX5, FBXW10B, MRC1, CEL, CDKN2A, OTUD7A, DOC2A, ZEB2, CYS1, NRSN1, GPR119, IGF2BP3, ZNF415, GABRG2, LGR6, SYCN, ALDH1L2, ZG16B, SMOC2, GAMT, GLRB, MAP3K15, ACADL, KCTD16, CACNB1, SPTBN2, CNR1, MOCS1, CTRL, ADAP1, CBFA2T3, LARGE2, SCN3A, FOXA1, MAN1C1, CMA1, IAPP, DSCAM, PIGG, ASPHD1, CBLN4, HS3ST1, RORB, USP51, KIF6, MFSD2A, KRT17, ATP6V1B1, PRSS33, TAC3, CPEB1, DCDC2, KCNJ15, BNIP3, SSTR3, NUDT10, C8orf88, CCDC178, SYNDIG1L, H3C6, ARRDC1, RSPO1, PAQR6, SEC14L6, DIRAS1, GRB14, ANGPTL1, GJB4, SMTNL1, DLK1, GNG2, PGM5, SYP, RELN, FAM180A, STMN4, GPR17, KLHL30, TLR7, TMEM131L, NAALAD2, WNK3, ARHGEF6, SORCS1, PAK5, MYLK2, CRHBP, SVOP, VSTM2A, PGR, TDRD5, KCNH6, GP6, SLIT1, AGBL4, CHRNA6, MISP, MUC4, NRAP, ZNF835, KLRB1, SLC2A13, KCNJ8, LGI2, SPTSSB, SPRR2A, BMP5, HSPA6, TYRP1, PGBD5, CYP4F12, SPMIP6, CLU, NCAM1, G6PC2, MATN4, SPAG6, RNF212, RET, CADM1, NFASC, SGCD, ANO3, FHL5, MUC16, LHB, SYT6, CTTNBP2, PHACTR1, RP1L1, ZNF582, CYP1B1, SELP, SLC26A9, COL26A1, SOX6, SOX30, NFATC2, MT1G, S100A4, EPHA3, SLC9A4, SMTNL2, FITM1, ADAMTS3, TSPAN11, OTOP3, ZNF860, KRTAP5-1, SYPL2, IFI6, HAGHL, SLC17A4, S100A2, PAIP2B, CPE, RANBP3L, ATP5ME, CD93, SEL1L, TMEM52, FCN1, NEFH, MCEMP1, TMEM59L, MIA, LDB2, IL7R, GPHA2, LRFN5, RERG, SLIT2, TSPAN7, SRPX, GJD2, GAS2, CCNO, RALYL, TMEM238, KRT14, AMBP, PACRG, UNC5D, ADCY5, GNG7, FAM163A, SCARA5, SELE, TMED6, LPL, CAMK2N2, GRPR, SLC38A3, NIBAN1, KLF8, PCDHB5, BEX1, PAK3, PHGR1, TLX1, ZNF626, ITGB4, SLC18A3, MBOAT4, TMEM170B, SPX, PAPPA2
